Paper: PMC7677298
Gene lists read by software from the paper's tables and supplementary files (Rummagene). Names were converted to human gene symbols, whatever the organism studied; row order is not kept.

Column: Table_1.xlsx-R12_vs_S12-Unnamed_0
Caption: DEGs obtained through RNA-seq analysis were listed in **Table S1**  Click here for additional data file
Genes (104): PIM1, EVA1A, TRANK1, CCL19, CD7, P2RX7, HELZ2, PNP, NOS2, EPHA5, PML, ANO6, IL12RB2, DHX58, PHF21B, FBH1, NUGGC, ZNFX1, ACTA1, BCL2A1, GPR160, IL10, PDPN, IFIH1, PHLDA1, VIL1, HAS2, STOML1, NLRC5, NEUROD1, HMX3, DNAJC6, SYTL1, CACNA1E, SRCIN1, KIF17, ACKR2, ATP6V0D2, DDX60, EPSTI1, CMTR1, TMEM247, CD86, ACTC1, SLC34A1, ASB15, OTUD7A, RNF19B, CD109, CMYA5, NBEA, MC5R, COL28A1, CCDC102B, STRIP2, RIGI, GAB2, TDRD7, ANKRD6, TOX3, ZPLD1, PRAG1, MUC13, TIPE3, HSPA2, TDRD6, ZC3H12D, USP18, PDK4, BRINP3, TRPA1, MITD1, IFITM1, FAM180A, ETNPPL, CNP, ADAMTS15, ANXA8L1, SCIN, ARHGAP8, TNFSF10, B3GNT7, STING1, APOBEC1, RSAD2, MOXD1, TUBA8, CMPK2, CD274, TNXB, B4GALNT4, EDN1, TENM3, CSMD2, IL12RB1, GREM2, SLC71A2, IRF1, GFRAL, CMTR2, DRC1, WFIKKN1, WNT7A, ZBTB16

Column: Table_1.xlsx-R15_vs_S15-Unnamed_0
Caption: DEGs obtained through RNA-seq analysis were listed in **Table S1**  Click here for additional data file
Genes (327): SDC4, NUAK2, KLB, TNFSF10, UMODL1, ASCL1, L3MBTL3, ACKR2, CASD1, TMEM247, BCL2L15, CACHD1, TMEM106A, EVA1A, ZC3H12D, FADD, LIF, SEMA7A, C1S, PLCXD3, PIK3CA, SCIN, PRDM16, PML, RPL34, HACD4, CCL19, TRIM13, CD7, GUCY2F, IFIH1, CDKN1C, TENT5A, B3GNT7, SLC71A2, ZFHX4, PTGES, BIRC2, COL28A1, GPR39, BARHL1, ALDH1A3, IL1R2, TASOR2, TPH1, APOBEC1, AP1S3, AFP, KDM4A, LNPEP, PEX5L, CCL26, KCNRG, TRANK1, BLK, FBXO44, SMAD1, NFKBIE, CMTR2, FGF19, TNFRSF6B, SCG2, PLAGL1, RFX8, IKBKE, CNTNAP2, IRF8, SLC2A1, PTGS2, TGIF2, EPHA7, SLC26A9, HBEGF, LRRC32, NLRC5, FUT9, IRF7, SLBP, TRIM35, SBNO2, RXFP3, PTCHD3, ZDHHC20, IL12RB2, LRRC74B, TIPE3, KIAA0319, SAMHD1, PLA1A, NET1, TOR1B, DTX3L, CCDC160, ANKRD6, TLR3, ANKRD22, IFITM2, PITPNM2, LEF1, WFDC1, CPXM2, FMNL2, FST, ZNFX1, STING1, SLC46A2, CCDC187, MOV10, NOS2, FOXS1, LIN9, CACNA1E, ESRRB, VCAM1, NAMPT, RIGI, CD86, NFKBIZ, IL6, IL12B, TNFRSF9, PLEKHH1, GPR160, VCAN, FBXO2, PXK, TUBA8, ELF3, CPNE4, DNAJC6, RASGEF1B, NLGN1, FOS, CX3CL1, GREM1, DHX58, TDRD6, MITD1, LEKR1, POMC, NOXO1, TUB, RAB26, BATF3, APPL2, TNXB, PCSK1, CSF1, IFITM1, HEG1, DRC1, OLIG2, CGAS, IL17REL, CCDC28A, FBH1, CDH4, USH1C, IRF4, DSEL, RILPL2, SLC13A5, EPHA2, RNF186, MUC13, EFNB2, SHISA5, CMPK2, HTR4, COL9A3, DENND2D, HMX3, UNC13C, IL15RA, RNF135, MASP2, RSPRY1, CDC25A, NAB2, LAMP5, RSAD2, AZIN2, USP25, CH25H, STOML1, DDX60, ARHGAP8, NPAS3, USP18, IL12RB1, WNT7A, NRBF2, MKNK1, ABCB9, GRIK4, TOX3, EGR2, LMLN, PCDH10, GPD2, SCNN1D, MYCN, JAK2, EPHA5, SH3BGR, SNX22, CFAP65, FKBP10, ATP6V0D2, FNDC5, DGAT2, ZPLD1, ZDHHC23, SOCS3, MAFF, DIO3, NCOA7, ASAP3, SH3TC2, HCRTR2, CD274, CNTN5, RNF24, BCL2A1, CTLA4, CASZ1, STAT1, B4GALT1, PIGR, RBM43, BATF, P2RY6, SRXN1, GREB1, NEUROD1, DNAJC13, CNTF, FAM169A, ZCCHC2, APAF1, EDN1, CD200R1, ASB15, PHLDA1, PAX2, GLIPR2, TLR4, PDCD1LG2, PARP9, LAMB3, LRRC8C, TDRD7, EPSTI1, B4GALNT4, ANKRD33B, TNFSF11, DRAM1, NMI, HAS2, RNF114, TNIP2, TNFAIP3, TSKU, EHD4, ACSS1, TFPI2, IRF1, MYO1D, DNAJB9, PHLDA2, RNF19B, ACMSD, CMTR1, NUGGC, P2RX7, HELZ2, IL23R, SMIM3, SLF2, CCDC102B, IL17RA, DUSP5, FLVCR2, IQSEC3, NEURL1, PIM1, TTLL10, RUNX2, ACOT8, SUSD1, KLF4, TENM4, STARD3NL, OGFR, CNP, SETX, TAPBPL, GAB2, HSPB1, STOML3, RNF144B, GDNF, LHFPL3, PLEKHN1, TSPAN15, KIF17, GNG2, SLC35F3, TMPRSS2, SORBS2, GFPT2, IL13RA1, PAX1, CHRM3, CCDC122, NBEA, SCN4A, GPC5, ADAMTSL1, CRHR2, VDR, MPV17L, TNFSF13B, STX11, SYT17, IL10, GCNT1

Column: Table_1.xlsx-R24_vs_S24-Unnamed_0
Caption: DEGs obtained through RNA-seq analysis were listed in **Table S1**  Click here for additional data file
Genes (1287): OTOP2, TMTC4, ST6GAL1, MTSS2, GNG4, TASOR2, ACTA1, RAB26, LGALS1, ITGA2, PINK1, EVA1A, LY96, TGM4, CD83, TTC36, REEP6, ALS2CL, LACC1, CERS1, DNAJC13, SNX10, MINPP1, SHOX, LAMP3, GBGT1, TRIM35, GPT2, HSBP1L1, LRP1B, NFKBIE, ASCL1, RIN3, MBNL2, DHX58, DLD, SFXN2, ALDH1L2, OLFML2B, IL2RG, NR4A1, PTCHD3, TMEM135, DUSP5, DTX3L, LPAR1, IL17REL, SUGCT, TFPI, IGSF3, FOS, SPP1, ST3GAL1, PRSS23, PIK3C2G, CLPTM1L, NPR3, CREB3L1, TMOD4, GGT5, NRAP, SLC26A5, TMEM150C, MYH7B, GMPR, RFK, EHD4, ARFGAP3, SLC6A12, HHIP, BATF3, LDAH, DUOX2, ONECUT2, ENDOD1, SPIRE1, VILL, GAS6, PRKCH, SULF2, RBM38, LYN, B4GALNT4, PER2, CHL1, IQGAP2, GREM2, DGKH, THSD1, NBEA, YPEL1, SNTG2, HLF, ARHGEF28, PLD5, HECTD2, SLC67A1, MYH10, FOSL2, ATF3, DBNDD2, ZC3H12D, MCTP2, PHLDA1, SLC13A5, PAX2, SERINC2, PBLD, SDSL, FAM81B, GLUL, EML6, NR4A3, PTPN23, S1PR3, TP53INP1, RHOBTB3, SERPINC1, GPR156, TLR4, SHMT2, TDRD9, ITIH4, HGD, DONSON, ISYNA1, HYKK, TLCD2, MMP9, EPHA4, DRAM1, KYNU, SLC30A10, SAMD11, SELP, S100B, SH3TC1, C1QTNF2, TEN1, NIT2, EPHA6, RAB25, TRIM47, TLR7, ASB5, NOXO1, WDR17, ACSS3, SORD, WNT8B, MMP7, GART, LCP2, RBM24, ENPEP, MTURN, FHOD3, OLIG2, SLC7A2, C6, ME3, BMPER, PIPOX, MFAP2, KCNAB1, JAK2, ARHGAP8, ADAMTS5, UPB1, COL6A1, GDPD4, PDK1, SCD, IL12B, ANKRD22, GDPD5, KLF6, TCF21, IGF1, FGGY, HABP2, EFNB2, GPD1, ALDH9A1, CASD1, ACSS2, PODXL, ACKR2, JPH1, APOB, PTPRT, P2RY6, SYNE1, LGALS3, SPOCK2, SH3YL1, UMODL1, LAMB3, AGMO, RALGDS, PLEK, ARPC1B, PTPN13, FDX1, CISD1, MTUS1, IFITM1, PML, INSIG1, ADRA1B, ORC1, CALML4, MATK, TMEM123, WWP1, GBE1, STX11, AADAC, APOBEC1, BAIAP2L2, PDP2, CDK15, TAMALIN, PIP5K1B, CD2, GREM1, OGFRL1, C1QTNF8, SLC2A12, PTH1R, CKB, APOC3, RASL10B, CNN2, EDN1, OTUD3, ALDH8A1, CSRP2, VWCE, FHL3, PRDM16, IFIH1, PDPN, ITGB2, USP25, DHTKD1, MASP1, FADD, RELL2, KIF17, NEURL1, NADK, EHHADH, PLA2G4A, SHISA2, PFKP, CHRNA9, P2RX7, ANGPT4, PXMP4, UNC13C, TAGAP, SMAD1, PRKN, TNFAIP3, MSMO1, RNF135, TXNRD1, FOXF1, CHDH, CIBAR1, RERG, EPCAM, PGD, JAM2, KCNN3, AGTRAP, NEUROD1, TMEM238, ABCD3, PEMT, ANXA2, ALB, GOLT1A, NPTX2, DAB1, SLC2A9, SLC38A3, LIPI, AQP9, ACOT9, FGF19, SSTR1, BCO1, DAPP1, TMEM171, SLC25A34, ENPP3, XYLB, MGARP, FMNL2, C3AR1, INHBC, GUCY2F, PRAG1, RIMS2, ADAMTS15, DDX60, TLCD1, ROBO4, MMP28, KEL, HSD17B12, MOV10, RPAIN, LIF, SLCO4C1, SLC25A27, GRHPR, MEF2C, RETSAT, GGACT, RNF24, EGLN3, CKAP4, MYH11, PLEKHM1, CD40, DZIP1, SORBS3, DBI, RFX8, PDZK1IP1, PFKFB3, NRG4, QDPR, STAT1, PCBD2, CD200R1, NUGGC, NRXN3, MGAT3, CCL26, STOML1, TDRD7, SPP2, ABLIM2, TAT, IRF7, NR4A2, SH3TC2, CCDC78, CEP128, ACOT12, FBXO32, LPAR3, CITED2, CCDC62, DRAXIN, UBASH3A, CASZ1, TTPA, PTPRO, ST6GALNAC3, TUBA8, ADGRG1, GPD2, ADTRP, PAPLN, FGF7, FOXRED1, DDR2, GLIS1, BLVRA, ADGRG6, BAG2, PIEZO1, NDUFA10, FAM163B, SDR16C5, DUSP6, HGF, EDN3, UPP1, IL6, FDFT1, L3MBTL3, RGS19, PRKAG2, SEMA3C, NTN3, ARHGAP28, HAAO, GLI1, SLC37A4, SHOC1, SLC25A4, POMC, SLC25A24, CPS1, TNFRSF6B, SLF2, PLEKHB2, CDH12, PDGFB, HLCS, CCDC160, REM1, ELOVL5, UGT8, SLC29A1, NOS2, PSAT1, SLC35E4, TMEM247, USP54, PRPS2, ZBTB16, EPHA2, ITGA2B, TSPAN9, MACROD2, PLEKHO1, SQLE, HLX, TRPC3, POFUT3, SERPINE2, MDH1, BIRC2, PPP2R2C, MAP3K7CL, COL11A1, BSPRY, SEMA3A, MAST3, SUSD1, TOX3, APELA, RBM43, SUSD3, ACMSD, GLDC, FAT3, TDRD15, MLF1, REEP1, FADS1, PRXL2A, CDC42EP3, ACBD5, SLC11A1, DHCR7, DEPTOR, RARRES1, PNLDC1, PDHA1, PLEKHN1, ICOSLG, RBP7, HPSE, MRPL30, HAPLN3, CDHR2, DHCR24, S1PR1, SLC26A9, HRG, RIPOR3, FASN, FFAR4, MAPRE3, SOCS3, RXFP3, BPI, SOX7, HS3ST3B1, SLC2A1, TTC9, IRF1, SDC4, GASK1B, CLDN16, AHCY, ELOVL2, HACD4, CERCAM, PCDH19, GPLD1, IL17RA, ACSL5, EBF1, PROM1, SLC16A6, SINHCAF, PAX1, PAMR1, FBH1, GATM, DCDC2, AADAT, SHMT1, BICD1, THNSL1, SLC9A5, TENM4, PARP9, SYN3, ST3GAL5, GDNF, LONP2, HS2ST1, SORBS2, PTGS2, MPC2, PDGFRL, AASS, B4GALT6, STC2, LTBP2, NELL2, FLT4, LDHB, CSF3R, LDB3, MYO15B, CD274, C1QTNF6, CETP, TSPAN8, PKM, ALDH5A1, CD96, EPHA7, HSD17B2, GIMD1, ARHGEF37, PNP, PPP4R4, ADAM23, SGCE, COL9A3, NPR2, SEC14L5, KCNAB2, HSD17B4, ALDH6A1, CPNE2, WFDC1, PDGFRA, DLAT, PTER, SNX16, DPYS, HYI, PLG, PAH, NFIB, LDLRAD4, SEMA4B, VCL, RBFOX1, AKR1D1, DHRS7, CPN1, FABP7, ANKRD33B, ECM1, TOR1B, SCRN1, ELOVL6, SFMBT2, CCDC28A, MCF2L, ITGBL1, TMPRSS6, CACNB4, ID2, MDGA1, SLC66A1, RAB27B, IL20RA, HIGD2A, GPC5, DNAI3, CHST12, ST8SIA5, TNFRSF18, ZNFX1, PLVAP, ACAT2, ABR, MAK, TUBGCP5, AHRR, EPSTI1, UBALD1, ETFDH, WBP2NL, ALDOC, VDR, CHAF1B, BRICD5, SHISA5, HMX3, ACE2, METTL4, RIGI, SMTN, SLC34A1, PHYHD1, CIMAP2, TINAG, PPP1R3B, MYO6, EMCN, PROCR, NUAK1, HOMER3, MXRA5, HDAC7, MADCAM1, SPON2, LRATD1, SCIN, KDM4A, GPR160, HIVEP3, GRIK4, XPNPEP2, AMT, SLC15A1, HS6ST2, CCN4, DECR2, MPC1, NFKBIZ, BHLHE41, SEMA7A, LIPC, TIPARP, DUSP28, TMT1A, ANKH, FZD9, PRLR, SERPINA10, FADS2, MYNN, SEMA4A, CBFB, PLEKHS1, ACADSB, HTR2C, GPAM, GDF2, PDHB, BTK, SLC22A31, OLFML3, TKFC, TDRD6, ABLIM1, SGK2, FAM171A1, DIO3, LAMC2, SNX22, PGPEP1L, NCF4, KMO, SEC31B, CCN2, PAX9, HTR7, PAQR9, NDRG1, FBLN5, KLB, LHFPL6, DMGDH, TPM4, BPGM, COXFA4L2, MYOC, COL17A1, CNOT9, SRPX2, ARRDC2, SARDH, F8, CTLA4, CD81, FNIP2, SLC9B2, GSC, GTPBP2, PSPH, TTC38, SHTN1, AMOTL2, ACSBG2, CMTR2, ECI2, AQP11, APCDD1L, INPP5F, PAQR5, LRRC8B, RASL12, FGFR3, SCG3, F2, TNFSF11, PDLIM7, VWA3A, APOH, NINJ1, TMEM205, HYAL2, GCAT, EEIG2, SLC16A9, DMTN, LAYN, PTGDR, SLC38A4, LMO2, WBP4, ASAP3, NAALADL2, NRROS, BARHL1, LIN9, KITLG, AMDHD1, CHCHD6, FAM107A, FMN2, CRHR2, ABTB3, SCN3B, SPX, COLEC11, SDCBP2, PLA2G4B, GFPT2, CPNE4, DENND2D, SMIM3, MYO1A, SUCNR1, TNFRSF11B, GK, DBN1, DNAJC6, NAV1, SULF1, ZNF710, CTTNBP2NL, DAPK2, SCG2, TPBG, IGFBP2, NET1, ACE, OTUD7A, NT5C3A, HCRTR2, TSPAN15, B4GALNT3, ADIRF, KCNT2, PRUNE2, SRGN, ARHGEF17, CFAP65, SAMHD1, HTATIP2, IKBKE, COLEC12, GLP1R, RGS20, ITPRIP, MYT1L, TRPA1, EGFR, GCNT1, DOK2, ITGB6, SLC46A2, CNTNAP2, MAX, LYVE1, AACS, DCXR, NMRK1, RILPL2, TFPI2, PLPP7, FMNL3, ELOVL7, SLC1A7, GSDME, LRRC32, HIF1A, ADAMTS18, PLA2G12B, CAT, CDA, ASMTL, APMAP, PLA2G6, GAS2L3, CYTH4, PIH1D2, IL23R, RASGEF1B, GCSH, CMTR1, SBNO2, USP18, SERPINH1, CX3CL1, TMEM268, NNT, TNXB, ASB2, TSHZ3, FGA, IL1R2, IFT25, CLDN34, GPA33, ADK, UNC13D, ETNPPL, CACNA1E, FLVCR2, LDHD, ACAT1, GNPAT, CARHSP1, CCDC3, AMN, LAPTM5, CARD9, TNFRSF9, GADD45B, TRIM13, CORO2A, MEGF9, PTPRC, EFHD2, FABP1, NCF2, GHR, SLC26A3, TP53I3, ABCB11, PRRG3, RTN4RL1, PMVK, C1QC, ISOC1, TENM3, ADGRG7, ATP6V1C2, CLDN5, MPEG1, ARSJ, SNTG1, ICA1, DDA1, B4GALT1, GFI1, OTOP3, GLIPR2, LMNA, SORL1, ARAP2, SC5D, SMLR1, VDAC1, LZTS1, VCAN, AGXT, VCAM1, AXIN2, MC5R, ANK1, MARCKS, TMEM220, NANOS1, CMPK2, RHAG, CD7, TPI1, SLC9A2, SLC1A2, ESR2, NLRC5, RNF152, ZPLD1, PCYT2, DMD, TUBB6, BCL2L15, ENC1, SLC16A7, BDKRB2, MCFD2, RNF19B, DSEL, PGM1, DIO1, DUSP1, G6PC2, SLBP, DNAJC12, MITD1, ROPN1L, PKN3, TTLL9, GSDMA, HAO1, IL15RA, EMILIN2, CDHR3, ITGB3, GAMT, ATP6V0D2, PTPRE, PITPNM2, MAP3K8, HELZ2, TMEM53, PLA2G3, B3GALT5, SAR1B, ADGRG2, DAAM1, ALDH1A1, EPHX2, IL12RB1, OPTN, TNIP3, UNC5C, HTR1B, KNG1, MYOM1, BCL2A1, MAFF, GRK5, PIK3R6, AZIN2, IDH1, CYSLTR2, CSF1, OGFR, IRF4, SESN2, RNH1, CA5A, FOXS1, LPCAT2, SLC7A11, COMT, TSPAN32, AMACR, TRANK1, APOA4, EVA1C, GALNT6, HBEGF, BDH2, GYS2, P2RY2, DEF6, GUCA1C, TTC4, ITIH2, SMIM31, HOXA3, PTGER2, KLF5, SLC4A3, ACLY, SLC25A1, RUNX2, IRF5, FNDC5, NPM3, LHFPL3, FRMPD4, MICALL2, ACSS1, BPHL, ADAMTS2, ASB15, HAS2, FUT9, MACC1, GREB1, PCSK5, NCAM2, MMD, FMNL1, HIP1R, PLAGL1, AGMAT, SSX2IP, SLC39A14, NIM1K, CHRM2, MPPED1, LRRC8C, CCDC158, TTC6, WNT7A, TRIM66, MLXIPL, TMOD1, DENND3, TENT4B, HSD17B7, CBL, PFKL, LYZ, RBM20, PHLDA2, SIGIRR, RNASEL, G6PC1, GDA, PRDM1, GPR65, ABCC10, SELENOI, IDO2, SLC1A1, RGN, RPL34, TMSB4X, SH3BGR, GJC2, MAT1A, SCP2, EGR2, PLBD1, VWF, SLC71A2, MKNK1, SERTM1, SLC25A43, OCIAD2, IL10, TBC1D4, PRAM1, CLIC2, FSCN1, ACTN2, CLMP, CH25H, IL12RB2, TMEM106A, ULK2, PAK1, FBXO2, ALOX5AP, TAL1, ARL11, CD86, LRP8, CCDC102B, ALDH7A1, HPD, CMTM8, AS3MT, DRC1, STING1, PI15, IL4I1, HMGCR, CELF6, COTL1, THBS1, B3GNT7, SCARB2, ABCG8, CPLX2, FST, PLP1, NMI, RUBCN, CABLES2, MOCOS, PHKA2, PLCXD3, NETO2, CD44, RASSF6, F3, HSPB1, TAGLN, GNG2, CCL22, IL13RA2, RIDA, CDO1, AGTR1, HAO2, ATOH8, LGR4, AMPD3, PPDPF, F7, PIM1, CDH17, RBP4, LEKR1, CYRIA, TMEM106C, PTGES, ABCG5, CFLAR, MGST3, PEBP1, RSAD2, LAPTM4B, ENTPD5, MYCN, CSNK1G3, GPR132, SLC51B, NCOA7, SLC16A12, CA7, HOOK1, VEPH1, TTC29, MPZL3, BBOX1, SPO11, PLAU, SBK1, PTPRS, VSIG4, ADGRB3, MCF2, PCDH10, TMEM79, ACOX2, C1QA, TMEM169, TLR5, PLCH1, ZMAT4, TNIP2, ME1, TTLL10, TDO2, ARL6IP5, MOB3C, GAB2, TMCC3, XIRP1, PIK3R5, TMC3, CD36, CHST4, ALDOB, KLF4, WNK4, RAB7B, WWC1, COL20A1, ACACA, XK, RFESD, IGF2, PIGR, ALDH1A3, SPAG6, FZD5, CCL19, STOML3, BCKDHB, DHRS3, ANO8, THBD, SEMA3D, CCN1, HAL, ASS1, STAC, DIO2, RTN4, KCNE4, STOM, MRAP, FGF10, SLC1A4, VIM, AOX1, CTTNBP2, RGS14, EMP1, GATA2, HMGCS2, CD109, MTTP, CGNL1, CTH, GSTK1, PCSK9, ART5, RHBDF2, KCNJ15, LAT2, PTGR1, ST8SIA1, PLEKHH2, PDHX, ABCB9, SCNN1D, TTR, NUDT4, LAMP5, PLK3, ENPP6, PPAT, MAB21L3, KCTD3, TCAIM, PLEKHO2, PSTPIP2, ZP1, AFP, TECR, GPR143, NEU2, LRRC3B, RUBCNL, TUBB1, EZR, RAB3B, RAB11FIP5, FZD1, NFAM1, ARMH1, SNAI2, IRF8, UGP2, HACD2, GLUD1, KIAA0319, CNP, ANKRD6, PGRMC1, TUB, AGPAT3, RNASET2, PTHLH, CHRM3, PDE4B, KIF21A, TF, WIPF3, ORMDL1, BBS7, SOX18, IL7R, MAP7, GJB1, TMEM82, MAFB, LPXN, PXN, KHDRBS3, ESR1, ZFAND2A, STXBP5L, UGCG, SLC19A2, SLCO1A2, KLHL14

Column: Table_1.xlsx-S6_vs_S12-Unnamed_0
Caption: DEGs obtained through RNA-seq analysis were listed in **Table S1**  Click here for additional data file
Genes (187): NPAS3, MATK, TDRD7, LGALS1, FGF19, TAGLN, PHLDA2, WFIKKN1, CDC25A, ZNFX1, ASB15, LIF, HAS2, BCL2A1, DNAJC6, RPL34, ZC3H12D, CLDN16, GAD1, TENM3, CD274, CELF2, MC5R, RGCC, DNAH10, VCAN, SYT1, ARMH4, DDR2, PER2, APCDD1L, PTPRT, CSMD2, PARP9, DDX60, VWA3A, ATP6V0D2, SPON2, CCDC187, APOBEC1, REG4, SCIN, ROS1, MYOM1, TRPC4, RNF19B, BPI, SLC7A4, NUGGC, GDNF, RIGI, CPXM2, FGF7, SLC6A1, MUC13, ARHGAP8, RNF135, HSP90B1, TGFB2, TMEM247, CMTR2, TNFRSF9, PHLDA1, FUT9, USP18, EPHA5, HSPB1, PTGER3, TRANK1, ZNF804A, CHRNA9, IRF7, GPR88, IL10, CD83, ADAMTS15, UBE2C, NOS2, ADAMTSL1, PDZK1IP1, LAMC2, MRAP, SULF1, ENO2, MOXD1, ANXA8L1, GAB2, COL28A1, GCNT1, COL17A1, CDH12, SDC4, TNFSF10, DIO3, CCDC102B, IL17REL, DHX58, COL11A1, ABCG8, DZANK1, COL8A1, B4GALNT4, IFITM1, STOML1, PLK1, TRIM35, DRC1, CMYA5, PTPN5, CMPK2, NET1, RNF24, NR4A3, CD109, PNP, GSC, SRCIN1, TUBA8, ANKRD6, SLC13A5, PLCH1, FOS, TRPA1, WNT11, THBS2, MITD1, PIM1, EVA1A, P2RX7, COL6A6, CDC20, WNT7A, TDRD6, LRRC31, SPP1, CDHR5, MYO15B, ACOT12, KIF2C, IRF1, ZPLD1, ELF3, CNP, KIF23, NEUROD1, CD7, GRIK4, RSAD2, ELN, ACTC1, EDN1, DEPDC1, HMX3, EPHA6, KLF4, SPON1, GREB1, CACNA1E, KIF17, ARHGEF39, SMIM35, ACKR2, MYO3B, ADAMTSL3, GPC6, SLC26A3, FOXS1, HELZ2, SLC34A1, RALYL, ZBTB16, PML, IL12RB2, KCNE4, OTUD7A, GPC5, RFX8, SLC26A9, B3GNT7, SCNN1D, IQSEC3, EPSTI1, CX3CL1, UPP1, STRIP2, CARD9, STING1

Column: Table_1.xlsx-S6_vs_S15-Unnamed_0
Caption: DEGs obtained through RNA-seq analysis were listed in **Table S1**  Click here for additional data file
Genes (424): SMKR1, MATK, RXFP3, IFITM1, FAS, CMPK2, EFR3B, SYT17, PML, LEKR1, CRACR2B, IKBKE, ADAMTSL1, TRIM35, CKS2, SLC2A1, NLRC5, PTPRT, DEPDC1, ELOVL2, IL1R2, HELZ2, CCDC17, IL10, ROS1, IQSEC3, DZANK1, FST, DGAT2, MRPL30, STOML1, HBEGF, THBS1, SOX7, SPP1, PITPNM2, EDN3, CD2AP, TAGLN, DGKH, GLIPR2, PLEKHS1, SGCG, TDRD7, TRANK1, DUSP4, ZPLD1, VDR, IL6, ADAMTS15, GAD1, CSF1, CHRNA9, PARP3, PRDM1, SUSD1, SLCO4C1, P2RX7, PHLDA2, ASCL1, COL28A1, IL17RA, CD83, TTLL10, TOR1B, PIK3CB, CAV2, ENDOD1, GPD2, TMEM37, MFAP3L, ACOT8, HSPB1, KLB, ACMSD, GPATCH11, THUMPD2, MAP3K14, GALK1, PFKP, DTX3L, ACOT12, NFKB1, KLF6, TLCD2, CD274, LRP11, TNFRSF9, CCDC122, CASZ1, STAC, BIRC2, NPAS3, RUNX2, DIO3, GPA33, PLCH1, TRPC4, ARHGEF39, IL12RB1, TFPI2, HSP90B1, FOS, FZD3, L3MBTL3, RASGEF1B, SLC13A5, SULF1, EPHA5, LHFPL3, KITLG, CDH23, RGS4, CDC25A, CCN2, IRF8, FAIM, IFITM2, RIGI, UPP1, SV2C, PEX5L, SMAD1, BATF3, B4GALNT4, TUBA8, CMTR1, KCNRG, GUCY2F, B3GNT7, IRF7, SBNO2, TUB, DUSP1, ZNFX1, RNF144B, CACNA1E, CPNE4, RNF186, LAMP5, CSMD2, GPC5, ZC3H12D, PLA1A, ACSL5, CHRM3, MOV10, ARHGAP8, USP6NL, KL, LRRC8C, PLAGL1, MITD1, TBK1, NOXO1, CCDC102B, OTOP3, KLF4, CASD1, CH25H, ECM1, SLF2, PLEKHH1, EBF1, RBM43, ANKRD22, TSPAN15, THBS2, ADGRL3, MPV17L, ARHGEF38, SLC71A2, NCEH1, CDHR5, EPSTI1, TASOR2, SLC25A30, ACTA1, RAB26, NCOA7, ELN, APAF1, IRF1, ATF3, GAB2, RNF24, RSAD2, IGF2, PAX2, CMTR2, PDXDC1, SLC25A47, ALDH1A3, HMX3, SLC34A1, AP1S3, CCL19, PIM1, ELF3, CDC20, CNP, HEG1, FOXS1, TDRD6, PCDH10, HAS2, LRRC31, OLIG2, UNC13C, NUGGC, SH2D4A, PRSS35, PDE4B, UGP2, ASPA, SOCS3, IL12RB2, ADRA1D, TRIM24, SAMD7, SHISA5, BCL2L15, COL8A1, FAM107A, DHX58, DRC1, MYOM1, CRHR2, HSPA2, UMODL1, TSKU, SH3TC2, TNFSF10, FADD, GFPT2, FOSL2, PTCHD1, STING1, MAMLD1, EVA1A, FAM81B, APOBEC1, PFKFB3, ITGB6, VWA3A, COL6A6, SLC26A3, FMNL2, CLDN5, SLC6A6, TIPE3, ITGB4, NMI, DDX60, NAB2, SPON2, DEUP1, CDH4, ABCB9, CX3CL1, GREB1, GPR88, PPP1R3B, CCN1, POPDC2, LIN9, SEMA7A, NTRK2, NUAK2, MYO15B, BICD1, TGFB2, TPH1, TNXB, TNFRSF6B, RERG, TNFSF11, ICOSLG, ASB15, FBN2, KIF17, PTCHD3, ACTC1, PHYHIPL, CD7, TRIM13, GDNF, USP18, DENND2D, ESRRB, VCAM1, LRRC74B, BARHL1, CCN4, STX11, B4GALT1, NEURL1, AGTR1, IFIH1, TPBG, ATP6V0D2, EEF1A2, ASAP3, TNFRSF18, PHLDA1, FNDC5, NR1D2, DNAJC6, BATF, SLBP, NR4A2, MAST3, LIF, CGAS, PTGDR, AREG, HSD11B2, PLA2G4F, PNRC1, CEP170, PARP9, XKR9, CACHD1, ANKRD6, SMC1B, TMEM247, PER2, FBXO44, SLC26A9, RSPRY1, SDC4, CELF2, IL15RA, IL12B, STARD3NL, MAFF, NET1, CCDC28A, JAK2, ANKRD33B, NFKBIA, FBH1, ANGPTL4, IL17REL, EGR2, MYO3B, ZDHHC20, NAMPT, ULK4, SNX22, BORCS6, CCDC160, IL13RA1, EDN1, SAMHD1, BCL2A1, CCDC73, IRF4, ZNF804A, SCNN1D, EFHD2, VCAN, PTGER3, TNFAIP3, TNIP2, SEMA3A, TENT5A, CFLAR, NFKBIZ, BMPER, TAPBPL, RNF19B, APCDD1L, RFX8, RILPL2, ACKR2, NR4A1, RNF135, HECTD2, AZIN2, EPHA2, PDP2, POMC, CA7, SCIN, MYL3, GCNT1, MUC13, MKNK1, GPR160, DRAM1, VWF, EMILIN2, EFNB2, TSPAN32, S1PR1, FGF19, CDH12, GRIK4, HACD4, GPR39, PIMREG, SCG2, PAX1, GSC, PPARGC1A, NOS2, OGFR, IL23R, HSPB8, SLC6A1, WNT7A, PIK3CA, CARD9, RND3, NEUROD1, FBXO2, LPIN1, MYOC, PGS1, NR4A3, PRIMPOL, DSEL, AOC2

Column: Table_1.xlsx-S6_vs_S24-Unnamed_0
Caption: DEGs obtained through RNA-seq analysis were listed in **Table S1**  Click here for additional data file
Genes (1359): SLC7A6, TMEM82, PRXL2A, ITGB2, SELENOI, TTR, CCDC78, COL17A1, FAM107A, COLEC12, FNIP2, SERINC2, PARP3, TES, GATA2, RALGDS, PTGS2, RIGI, CCL19, VSIG4, ME1, WWP1, PKM, SDR42E2, LRRC58, TRPC3, TMOD4, TNFSF11, WNT16, TGFB2, SLC25A34, PSD2, OGFR, PLAGL1, HBEGF, GALNT16, ABRACL, SYNE1, ITIH2, AFP, TMEM243, NTN4, MOV10, ABCB11, RFX8, EDN1, LPCAT3, CREB3L1, FOS, LEKR1, PTPRE, RFESD, TTC9, CORO2A, IL21R, IGDCC4, XK, HHIP, ST8SIA5, C9, MXRA7, IQGAP2, GREM2, RAB25, ROS1, SLC37A4, SLC9A5, PGRMC1, NPAS3, HMX3, TMOD1, CD200R1, HLCS, NFAM1, TNIP3, LYN, FHL3, PRELID3A, CNN2, HSPD1, WDR17, PAX1, RGS14, VDR, JUP, IL12RB2, BIRC2, CTTNBP2NL, COL11A1, EGR2, PROM1, ALDH9A1, MAFB, SINHCAF, FOXN3, ITGBL1, MLXIPL, ONECUT1, NEU2, AHRR, RNF152, SNX16, IRF4, ACAT1, UBE2J1, PIPOX, CMPK2, GCAT, ACE2, PIGR, CCDC187, NIPSNAP3A, P2RX7, TMC6, PRDM16, VAV1, PHGDH, SHMT1, TMEM40, B4GALNT4, EXD1, ACAP3, IGF2, RSPRY1, THNSL1, HIVEP3, AKR1D1, HGF, CPNE4, MPC1, NR4A3, RIPOR3, TDO2, PPP4R4, DUSP1, RBP7, VLDLR, EPHX2, KCNT2, GPLD1, TOX3, P2RY2, MYNN, RUSC2, CARD9, SERTM1, KCNE4, DHRS3, NADK, PTGER2, ZFAND2A, CUBN, GPR137B, PRPS2, NANOS1, GSC, ASCL1, TRPA1, MID2, MISP, ADGRG2, ASAP3, EGFLAM, B4GALT3, AOX1, ABCG5, TRANK1, TSHZ3, PNP, BCKDHB, MMP9, FADS6, TENM3, KLF6, GAS6, CFLAR, RGS19, KIF21A, ALDH5A1, TMEM238, SYN2, PLP1, SERPINE2, RTN4RL1, NR1D2, KITLG, XKR9, PKIG, BATF, XYLB, VCL, CYTH4, EMCN, ZHX3, ALDH1L2, EHD4, LGR4, MTSS2, SPECC1, FFAR4, SOX4, PIK3R5, JPH1, FLVCR2, HELZ2, THSD1, FBH1, UNC13C, IL6, CFAP65, PDGFRA, MYOM1, BAG2, HSPB1, F7, F2, HSPE1, BBOX1, EPHA6, MGAT3, DDR2, CCNG2, CRYZL1, AK9, SORL1, SMTN, GGACT, USP18, DDA1, LPAR1, PPDPF, NFKBIZ, CDON, PPP2R2C, GRK5, KCNG1, IDH1, SUCNR1, ALS2CL, CHRNA9, FSCN1, IFITM2, ASPA, SULF1, KMO, AMT, PCYT1B, ITGB6, PRDM1, PTPRT, TRIM35, EREG, NPR3, CRELD2, NCOA7, PLEKHB2, JMJD4, RNF19B, OTULINL, DHTKD1, MGARP, KCNAB1, SH2D4A, EMP1, PCBD2, ST6GALNAC3, IL17RA, IFT54, PAPSS2, DIO3, RELL2, EML1, SLC24A2, PDPN, ABHD14A, PLEKHO1, NAF1, IER5L, CIBAR1, GREM1, MID1IP1, NR4A2, PXMP4, PPFIA2, CAT, AGT, SCIN, ADGRB3, KLB, DRAM1, LIX1, BMP3, GPR156, IKBKE, RARRES1, CXXC5, ABTB3, MATK, PIK3CB, SEMA3A, CETP, DAPK2, MYOC, HSF2BP, DUSP5, TLCD1, SLC25A1, TCAIM, SLC12A5, TINAG, BCL11A, CARHSP1, RUNX1, ACSL5, ANXA1, EPCAM, MTTP, VWF, TMC3, LAPTM4B, WNK4, NIM1K, GFI1, ARMC9, GLIS1, AACS, GLI1, GHR, ARHGEF28, NCAM2, NAB2, SCRN1, NFKBIE, FNDC5, KIF17, GSS, TTC4, LRP4, LTBP2, HES1, FDX1, CALML4, LIPC, ST6GALNAC4, EDN3, ZNFX1, SLC71A2, CDC42EP3, TECR, CTSK, FZD1, B3GALT5, CTH, SLC2A12, ADSL, INSIG1, CCL26, PIK3C2G, LCP2, MCFD2, FADD, LRRC3B, PIANP, KLF5, NPR2, ADRA2B, LAMB3, MTURN, PAX2, TENT5A, LGALS3, PLPP1, TDRD9, ATP7B, CASZ1, RAB27B, CMTR1, ARRDC2, VIL1, LY96, PAQR9, ALB, FGF19, GULP1, ANXA2, COL28A1, ART5, NLRC5, TSPAN32, TMPRSS6, TTPA, ELOVL6, VCAN, RBP4, BSPRY, USP25, GDPD5, TMEM205, RIDA, DZIP1L, NMI, HSD17B2, HAPLN3, LRRC8B, RHPN1, COL20A1, SLC38A6, CD44, CD109, SPSB4, UMODL1, BDKRB2, TMEM53, BHLHE41, NADK2, SNX22, PCSK9, N4BP2L1, RPS27L, ROBO1, CLCN7, CHDH, ACKR2, GPR27, SSX2IP, RBM43, PRKX, CFAP46, TRIM66, PLBD1, SGCE, IL10, AGXT, TNIP2, MDFIC, DOK2, ASB15, APOB, ERN2, CDC25A, KIF15, FGA, TACC3, ALDH1A3, MAX, LYZ, IL1RAPL1, PIMREG, DIO1, MPG, RUBCN, CDH17, SESN2, FN1, ADA, PYGL, FZD3, STING1, SIGIRR, ARHGEF39, STAT1, FBXO44, ORMDL1, FASN, ABLIM2, PBLD, ADAMTSL1, NTN3, GLIPR2, TTLL10, CLMP, IRF7, DPP6, GTPBP2, TIPARP, ANKRD33B, FGGY, ACSS3, LMO2, HCRTR2, SHOX, TTC36, LDHB, KNG1, PAH, GAMT, FBXO2, SLBP, RBM24, DEF6, SLC2A9, NDRG4, DECR2, NFKBIA, GBGT1, SLC38A4, AMOTL2, HSD17B3, LDHD, XIRP1, RXFP3, MFAP3L, KL, ERO1B, ME3, CDH12, TNFSF10, RAB6A, LONP2, MYH11, KLF4, KHDRBS3, SLC18B1, TLR4, CSF1, CCDC62, TP53INP1, CHL1, ITIH4, NPTX2, HAAO, NRXN3, FGFR3, GPC5, SERPINA10, AMDHD1, ADRA1B, RGN, STX11, CMBL, SLC25A24, FBXO25, DZANK1, ETNPPL, GPR160, DMD, DUSP28, RAB7B, ADK, VWCE, GDPD4, ACOT9, VSTM2L, DEPTOR, SPON2, NOS2, IL1R2, SLC25A4, TXNRD1, POMC, ID2, SLCO4C1, RSPO3, ADAMTS2, RBPMS, VIM, FDXR, MICALL2, IFT25, CCN1, ENDOD1, PEMT, SCNN1D, FANCB, UBALD1, ABCB9, NCF4, SLC16A12, PGPEP1L, IGFBP5, SLC37A2, CD274, PAK1, SLC15A1, GLUD1, VSTM5, ATP6V1C2, CCDC28A, INHBC, SMIM35, IGSF3, ICA1, CMTR2, CCDC122, GFPT2, CHST12, EVA1A, IGF1, GPD1, DRAXIN, HSD17B7, CDHR5, ELOVL7, SERPINH1, MAP7, PLG, SERPINC1, THNSL2, CP, CLDN5, KCNN3, MRAP, PPAT, GYS2, PHYHIPL, HPSE, SPOCK2, HMGCS2, PRKD1, KCNMA1, RHAG, NRAP, TTC38, RPS6KL1, ENPEP, STOML3, ANKRD22, LDB3, ACOT7, ANO8, MMP28, CLDN16, MARCKS, LRRC8C, TAGLN, SLC1A1, RILPL2, CCDC92B, PRKCH, SLC2A1, ICOSLG, EFHD2, SELP, DPYSL3, DRC1, AGPAT3, PARP6, TTLL9, MXRA5, ATF3, MYCN, B3GNT7, MOCOS, PDHB, LIF, GNPAT, CISD1, FADS2, HIF1A, CSRP1, OSBP2, ACACA, NTN1, TUBGCP5, MAST3, EPS8L2, PRRG3, POFUT3, ALDH7A1, GART, CCDC158, PARP9, SH3YL1, TGFBI, WLS, THBD, PGD, GMPR, MCOLN2, ECM1, WNT7A, KEL, L3MBTL3, WNT11, MASP1, LAT2, BORCS6, BDH2, COQ8A, CIMAP2, EBF1, NRP2, FLT4, CYTIP, YPEL5, TMEM106C, GSTK1, ANKH, C6, CBFA2T3, SPO11, ORC1, ACADSB, ARHGEF37, PIM1, TNFAIP3, DENND2D, PTGER3, PER2, ALOX5AP, ALDH4A1, HTR1B, TAMALIN, ETFDH, TFB2M, ARL11, ITGA2, RANBP3L, HDAC7, GAS2L3, DHCR7, OLFML3, SHISA5, SOX7, PIH1D2, NUDT6, BRICD5, PHLDA2, TMEM220, SAMHD1, PXN, SMIM31, MDH1, CHCHD6, RNASET2, GCG, REEP1, IFITM1, DACH2, TUBB1, MPPED1, TPI1, HS2ST1, HAS2, TRPC4, ULK2, SMAD1, CNP, CIDEC, CAPSL, FSD1L, S100B, IL12RB1, HACD2, ACTA1, SFXN2, NBEA, MYT1L, NOXO1, PLK3, BAG3, IL15RA, TNFRSF6B, MATCAP1, TBC1D4, MKNK1, SLC35E4, TMSB4X, IL13RA2, CD36, SH3TC1, GLDC, ITGA3, F3, ACSS2, BLVRA, POLH, TMCC3, FOXF1, GCNT1, MCF2, ST3GAL3, PRLR, CCDC102B, NFIB, HPD, CTTNBP2, SLC45A3, BATF3, GPR143, SCN4A, SLC25A27, NAV1, BOK, PLA2G4A, SBK1, NUAK2, MYO15B, CDHR2, PDGFRL, NEUROD1, FDFT1, CD7, GABARAPL1, IL23R, ALAS1, KLF12, DBNDD2, GREB1L, IQSEC3, MUC13, LYVE1, CREBRF, ANO1, RPAIN, SLC66A1, MOXD1, NNT, RNF135, ALDH18A1, DMTN, FADS1, ADAMTS15, KIT, GATM, ANGPT4, BRI3BP, PCYT2, SLC26A4, RERG, TLR5, DPYS, DZIP1, PTPRO, RASGEF1B, PDGFB, CHST3, CSNK1G3, PLA2G12B, PDE4B, LDAH, ANXA13, CHST4, CSRP2, GPR65, NCF2, TMEM79, TUBB6, ITGB3, RAB37, ACLY, INPP4A, PIP5K1B, SEMA3C, OTOP2, SLC51B, GPA33, ST6GAL1, FAM163B, FAM81B, TESK2, MGAT4C, ENPP3, LHFPL3, SMYD3, TSPAN15, CD81, SAMD11, ENO2, TFPI, ROPN1L, SFMBT2, JAK2, CASD1, SPP2, KLHL14, FRMPD4, FZD9, BPGM, GJB1, NEURL1, OTOP3, SH3BGR, GRB7, UPB1, PCSK5, GUCY2F, IGFBP1, RBM20, MC5R, SOX18, HSBP1L1, PLVAP, MOB3C, TUB, SAT1, SLCO1A2, RAB11FIP5, PLEK, CHN2, SORBS2, ESR2, SLC26A5, DNAJC6, RAB26, HSD11B1, GLP1R, LPXN, SSTR1, UCHL1, ACAT2, OCIAD2, GALK1, ATOH8, LPCAT2, GPT2, CD83, GCSH, TPBG, SCD, ARMH4, UNC13D, PRAG1, TTC29, CDO1, NPAS2, ALDH8A1, ISYNA1, ARFGAP3, ALDOB, SYN3, EMILIN2, SLC26A9, PSAT1, NIT2, GREB1, PTHLH, RCAN1, CACNA1C, DNAJC5, PLCXD3, SLC1A4, ONECUT2, MEF2C, SLC11A1, APOH, DHCR24, AQP11, TFPI2, HOOK1, INPP5F, FMNL1, MTHFD1L, NETO2, PLEKHN1, ANXA8L1, CMTM8, GNG4, HACD4, HTR6, GASK1B, NET1, SLC67A1, ENPP6, GNG2, RUNX2, FABP3, ZNF521, AGTRAP, EZR, XYLT1, LAMP5, PAQR5, IRF5, DCDC2, TC2N, SBNO2, SPX, RAI14, CHRM3, PLAU, CACNA1E, RIN3, ACTN2, PDE10A, ITPRIPL2, TCF21, SEMA4A, HAO2, LPAR3, SLC6A12, KCTD6, OLFML2B, SCN3B, SMIM3, BMPER, TDRD7, EEIG2, HECTD2, SUSD3, PROCR, TENT4B, SRGN, NAALADL2, LGALS1, MPEG1, FABP7, MADCAM1, RASSF6, RASD1, PLA2G6, EPSTI1, LRATD1, RIPOR1, MCL1, LMNA, HS6ST2, MBNL2, RASL12, HSD17B4, TOR1B, VOPP1, EPHA2, GRIK4, SDCBP, ADGRL3, C1QTNF2, CEP128, SNAI2, CSF3R, HGD, TMEM169, CBFB, BCL2L15, HMGCR, TBX3, STC2, SHMT2, IFIH1, FZD5, ARPC1B, GDNF, TCF7L1, BTK, SCG2, FAM219B, TKFC, ADIRF, S1PR4, FAM149A, COL6A2, ELOVL5, AGPAT2, DONSON, ADAM12, TAL1, CD34, PDE1A, CRY1, CCDC160, UGP2, CA7, DDX60, GAB2, SARDH, SORD, RGS20, SLC13A5, IL2RG, SEMA7A, PI15, BBS7, PRKN, ALDOC, CD96, IL12B, WNT8B, AS3MT, GORASP2, COTL1, PDZK1IP1, TMEM106A, TMEM247, LRP8, PEBP1, TM4SF18, CPN1, PRSS35, MYB, SLC46A2, REG4, AMPD3, ARHGEF38, NOTUM, SEMA4B, CHIC1, TSNAXIP1, RHBDF2, DLD, EHHADH, TNFRSF11B, CCDC68, FGFRL1, SOCS3, HORMAD2, FABP1, AGTR1, PGM1, PLS1, SAR1B, P2RY6, S1PR1, GBE1, IL7R, ANKRD9, HAO1, RBM38, AADAC, IRF1, NRROS, ANK1, FAT3, DSEL, PLEKHO2, ABLIM1, CRYL1, DLAT, AGMO, MDGA1, AQP9, DMGDH, STOML1, DBT, CRIP1, HLF, HTR7, MMP7, IL17REL, PFKFB3, PTGDR, RSAD2, COMT, LAMC2, TUBA8, TSPAN6, SLC16A7, FHOD3, LACC1, FAM171A1, SORBS3, SNTA1, GRHPR, ABCD3, RUBCNL, AMACR, CLIC2, TNFRSF9, TMEM140, VWA3A, ADGRG6, SC5D, RETSAT, DNAI3, PRSS23, PFKP, CFI, ISOC1, HOMER3, IDO2, PRAM1, TALDO1, HSD11B2, PDHX, TCF15, OLIG2, PCDH10, AQP1, OTUD1, CKAP4, PTH1R, ADAM23, ARAP2, RTN4, ARSJ, CD2, PLEKHS1, SLC26A3, VCAM1, ZP1, ZC3H12D, CH25H, B4GALNT3, REEP6, IL4I1, RBFOX1, MCTP2, NRCAM, TAGAP, ZBTB16, GSDME, SPP1, TG, TLCD2, LIN9, COL6A1, SQLE, DIO2, PDE4D, PRUNE2, ANKRD6, CAPN11, GSDMA, PHLDA1, ARL6IP5, CX3CL1, DHX58, ELOVL2, HS3ST3B1, G6PC1, TGM4, SLC9B2, RHOF, F8, AADAT, SCP2, FOSL2, NUGGC, PDHA1, ACSBG2, ARHGAP8, KCTD17, SUSD1, AHCY, CDHR3, EFR3B, PLCH1, THBS1, CXCR4, PLEKHH2, REM1, ITPRIP, PLPP7, FBXO32, SHISA2, FOXS1, TMEM268, ACSS1, ABCG8, PLEKHA2, SEMA3G, PASD1, CCL22, SOX5, SLC25A43, ANO4, ACSL3, TRIM65, MAP3K7CL, CHRM2, HSD17B12, SMLR1, TMEM200A, TLR7, ASMTL, CD99, LHFPL5, PDP2, MAFF, TDRD6, GDF2, GIMD1, PALD1, FGF7, GPC6, TDRD15, MAPRE3, CLPTM1L, PML, CCN4, ACE, G6PC2, DUSP6, MTHFD1, CD86, BICD1, DDIT3, APELA, ISLR, PHKA2, PTPRS, PPP1R3B, ZPLD1, IDNK, TNFRSF18, TRIM47, BARHL1, BCL2A1, PKD1L2, RASL10B, ADTRP, ADAM33, TF, UPP1, RHOBTB3, CHPT1, EPHA5, DGAT2, AZIN2, AASS, MSMO1, MITD1, LAMP3, OSBPL1A, CRHR2, GPD2, ZNF385D, HTR2C, MLF1, CPNE2, PROX1, SDC4, LHFPL6, ABAT, SGK2, NRG4, CD40, NT5C2, AGMAT, RGS12, SLC1A2, TMT1A, C1QTNF8, HABP2, IGFBP2, PAPPA, GLUL, ETNK2, B4GALT6, PITPNM2, SULF2, COLEC11, APOBEC1, NT5C3A, HRG, DAB1, ZMAT4, PDK1, ATP6V0D2, MTUS1, CCDC3, ACOX2, ACOT8, SCARB2, AMN, ITGA2B, NR4A1, ASAP2, TMEM135, GJC2, TMEM150C, ALDH6A1, TASOR2, ADAMTS10, TTC6, ZNF704, GPAM, MINPP1, CDH23, ANGPTL4
